Paper: PMC11177199
Source: Rummagene, which extracts columns of genes from supplementary tables. Genes are given as human symbols even where the study used another organism, and not in the table's order.

Column: mmc2.xlsx-104_Interacting_proteins-Unnamed_2
Genes (48): FABP1 RORC PNLIP PIM1 FFAR1 SHBG GALNT2 F2 ALPL CISD1 NR3C1 PIK3CG PRKCD NOS3 DRD4 FFAR4 AKR1B1 FABP2 MMP2 PRKCA CYP1B1 MAOA NOX4 PRKCB GLO1 IGF1R XDH CEL F3 HMGCR TST CYP3A4 AHR RXRA PRKCH HMGB1 FABP4 ADRA2A PTPRC GPR84 PTPN1 ADRA2B SREBF2 MET DRD5 NR3C2 CYP19A1 PPARA

Column: mmc3.xlsx-Analysis_Target_proteins-Unnamed_5; mmc3.xlsx-Analysis_Target_proteins-Unnamed_7
Genes (141): ALOX5AP CYP1B1 HAGH COMT APOA1 NCOA2 CDH1 NOS3 RXRA IGF1R CLPS TLR2 PRKCA LRP2 INSR PTPN1 RAB8A ADRA2B PNLIP MVK RACK1 MMP2 NCF1 PROZ PNLIPRP1 PPARG MUC7 PDE3B CYBA HMGCS1 GLO1 PIK3R5 ENPP1 IGF1 PPARA DDC AHR ALB GNAQ NR3C2 HRAS TLR4 NCOR1 SFTPB EPHX1 AIP TIMP1 DLG4 CAV1 FOXP3 GRHPR HMGCR SEC24C AKR1B1 COLQ FDX1 FFAR4 PIM1 PRKCD FFAR3 HGF F9 CYP19A1 PPARGC1A NOX4 GALNT2 POR F7 SLC6A3 SFTPC EGFR MYB NCOA1 XDH ADRA2A TRPC1 SCAP TIMP2 SHBG APP SORD ASAH1 BTN1A1 COTL1 GRIN2A ALPL NR3C1 CYP3A4 PICK1 LCK HSPD1 STAT3 GPR84 SRC GOT2 F3 CD22 GIP HMGB1 DRD4 GDA PIK3CG GNAS HSD11B2 ARRB2 FABP1 CISD3 HSD3B1 SREBF2 GNAL FABP4 SDC4 MOCS3 SERPIND1 C1GALT1 IBSP PKD2 MYC LIPE IRS1 FFAR1 RORC DRD5 FKBP4 FGA MAOA PRKCB TST FABP2 HSP90AA1 PTPRC INSIG1 CISD1 PRKCH F2 STAT1 CIAPIN1 HSD17B1 MET UGT2B7 CEL

Column: mmc4.xlsx-Supplymentory_Table_S4_Analysi-Unnamed_5; mmc4.xlsx-Supplymentory_Table_S4_Analysi-Unnamed_7
Genes (90): PDE3B PPARG GDA HSP90AA1 COMT CYP1B1 SORD INSIG1 EPHX1 STAT3 GIP COLQ FOXP3 SREBF2 TLR4 TIMP1 HSD3B1 FABP2 CYBA IGF1 FFAR1 COTL1 FGA TIMP2 SRC NCOA2 HMGCR FDX1 SFTPC IRS1 NCOA1 APOA1 PRKCD ASAH1 CDH1 ALOX5AP RXRA MYB IGF1R FABP1 NOX4 AKR1B1 POR RORC GRHPR BTN1A1 LIPE NR3C1 UGT2B7 PNLIPRP1 STAT1 DDC HAGH FFAR4 PIM1 GNAQ CYP3A4 NR3C2 MAOA HRAS MVK HMGCS1 PRKCH FABP4 NCOR1 CEL GOT2 HSD17B1 SCAP FKBP4 HSD11B2 MET PPARGC1A SERPIND1 CLPS SFTPB XDH PIK3R5 MYC F2 HGF MMP2 ARRB2 PPARA PNLIP PIK3CG CYP19A1 ADRA2A GLO1 APP

Column: mmc7.xlsx-679_Genes_Inflammation-Unnamed_1
Genes (661): IL17RA DSG2 IDO2 CTTN DUSP10 NOTCH1 IL22RA2 SHARPIN KIR3DL1 MEFV CXCL11 DUSP26 PIK3CB RTL1 GALNS ERAP1 ANG TREM1 TF USP7 USP47 CDK5 ABCD2 CRK TLR6 PGR RHOF IL12B CCL5 NOS3 TMSB4X DNMT1 ITGAM HDAC7 MT2A IL1RN RASL11B CNTF CCL3 BDKRB1 HLA-B ADA2 SLC15A1 LCN2 MMP9 MYD88 ARHGEF28 ITCH NCOA6 IL18 HSPD1 ELN SCGB1A1 ATN1 RNF19A CCL27 F3 CD46 LRCH4 DECR1 TLR7 KCNK2 PLA2G4D PTX3 PIK3CA CCL20 PTGDR2 CRHR2 SCUBE1 CCL2 PEBP1 MBP CST3 CTAG1B NTF4 TBX21 PLCB3 VCAM1 CAMP CLN6 IL25 TXNIP SMUG1 NAMPT GAP43 PADI1 BACH2 ABCD1 OPRL1 ALPL CTLA4 PTGS2 ENPP7 ATF7IP ANO2 TREX1 DEFA3 CXCL6 CX3CL1 ITGAV BFAR NGF ANGPT1 IL23R C5 TYROBP NR2C2 ACP5 COL2A1 CSF3R VIP AHR TNFSF13B S100B DNMT3B ZMYND10 IFNB1 AREG CCL4 PLD4 TSC2 ADIPOR2 KLK1 MMP10 ASIC1 PCSK9 FLT3LG ACHE MAP3K5 SEMA7A C4B BSG CFTR PLXNA2 FLI1 IL4 ACSL4 SCUBE2 DAP3 APOA1 ITGAL AICDA PTGER4 TGM2 SERPINA3 TM7SF2 PRMT5 MMP2 PMP22 TACR1 AMD1 STS IL6ST CRP AGTR1 CDK9 POLDIP2 PTGDS CYP2C19 NOD2 DLL4 AQP3 PTPN6 PIK3R5 CIITA CNR2 CSF2 TLR4 LACC1 C3AR1 RELA KCNK3 DEFA1 GPR65 F2RL1 DDT CCL21 IL11 MT-CYB CXCR4 F2 CD99 CYBB ZFP36 PRDX5 SELP IL36RN MAP3K8 PRDX2 BIRC5 PRTN3 UQCRFS1 TBXAS1 CCR6 C5AR1 ACKR4 CLEC7A CACUL1 BGLAP NLRP10 AQP8 IRF1 IL3 GZMA AKT1 CCL11 CCR5 GH1 AIMP2 SERPINF1 JAK2 TSHR FLII IFNG PDGFRB SLC2A3 THBD METTL3 BHMT SYK CXCR2 IL23A MPRIP MADCAM1 GLRX SEMA3F MANF S100A8 APOD CYP19A1 MYDGF BLOC1S4 CDKN1A CXCL9 S100A9 NLRC4 RAB11FIP2 FOXO3 RET C3 CRH AQP7 PSMB8 TLR3 RETREG1 VEGFC FCAR LIAS KLF2 STK11 PTN GBA1 CALCA ISG20 KNG1 PTEN RHD OXT NPPB IL5 ZC3H12A ABCC8 POMC AHSG IL19 APCS IL20 PF4 GRN CTNNB1 PYDC1 IL2 TNF HLA-A IL12A HDAC1 TGFB1 LTF TREML2 PCSK1 KRT20 IDO1 HCRT ATOX1 SERPING1 BDKRB2 MASP2 ATG16L1 MUC1 NR4A1 FOXP3 NLRP3 TP73 GTF2A1 PGF APP MTHFR STEAP4 IL36A HSPA4 S100A11 MICA FPR2 GANAB TACR3 TNFRSF13C PHB1 BDNF MIF FGF2 C5AR2 IL37 KLK3 TNFAIP3 ARID5A SAMHD1 APOA4 HGF TP53 ALOX5 TAGAP HDC PTPN2 ACKR1 ACTR2 RALBP1 PARP1 CCL26 PDGFA TPSAB1 APOM IL17D IL6 MAP3K7 VEGFB ALB CXCL8 BMP4 CLEC12A KLRB1 LEP EIF4EBP1 TNFRSF9 RBCK1 SPRR1B FLT1 CAT BGN UVRAG TNFRSF17 ADIPOR1 TREM2 ACTB ECM1 OPRM1 MUC2 CX3CR1 CCL23 PDE4D MVK HMGB1 SERPINB4 RBM45 PIK3CD SLC28A3 UCN CXCL12 F2R IL9 MUL1 NFKB1 IL27 HP SIRT1 A2M IL2RA ITGA5 PRSS3 PSMB10 FCGR3A CNBP TNFRSF13B FOLR2 FFAR2 TRPV1 ACSL3 CHRNA4 CSF1 PIK3CG FOXP1 NOS2 STAT3 CSF1R FN1 KDM6B TLR2 BTNL2 NR3C2 PLP1 ELANE MAPK1 POP1 EGFR CXCR3 SELPLG NR0B2 IFNL3 LRRK2 CCR9 ADRB3 ABCC11 S100A12 PLAT HLA-DRB1 ICAM1 C1QBP AGRP PON1 SFTPD HSP90AA1 SDC1 AIF1 MOK PSMB9 GRP TIMP1 PPARA PDZD2 MUC13 SERPINE1 YWHAG AHSA1 VTN FGF1 ARCN1 ANGPT2 IL13 ASIC2 CXCL1 FCGR1A LTBR RORA BCL3 NOD1 F11R CTSB TET2 HIF1A IL1RAP VDR CCL1 SGK1 GATA3 XDH CAMK2A ESR1 ADCYAP1 NTF3 IL4R SPP1 ACAD8 PRKAA1 CCL13 CD274 PLG HAMP ADORA1 IL1B SPHK2 ADRB2 EPAS1 PDGFB ALOX5AP LIF TNFAIP6 SNAP25 ANXA1 CXCL16 MMP3 HRH1 TIPE2 SETMAR TAC1 PLA2G4A PRELP MIP VWF EHF IL10 CRYAB RETN ACSL6 EGR1 PPARG SPINK1 CXCL10 MAPK14 PROP1 FCGR2A IFRD1 CCR7 EGF F7 SERPINC1 S100A7 TFAM UCN3 PIGF POSTN THBS1 MME EDN1 XPC SMAD7 PDE4A CD200R1 BPI CNR1 ASCC1 SETD7 TGFA CLU IL17A TIMP4 CEACAM1 FKBP4 RORC NPY5R KCNK9 PLA2G7 DMBT1 STC1 TSLP PPIA ABCB1 MMP1 XBP1 IRF7 ADA SERPINA1 SLC22A5 B2M PLAU ANGPTL2 DEFB4A PLAUR FAS EFNB1 CCL22 SLC2A1 CCL19 CXCL2 CHI3L1 FGG CSF3 GPR15 PCSK2 IRGM TFRC IL21 EPO CCR8 CD200 ADM HLA-C PROC AQP4 APOA5 GCH1 MSRB1 CTSG RIPK3 CPB2 MAOB HPSE GP6 MAZ TNFRSF12A IKBKB NCAM1 CASP1 CHRNB2 LTB4R NTRK2 ABCB4 C4A GABPA PROCR IL22 NAIP TNFRSF11B LIMK1 SELENOS MTOR MPO P2RX5 BIN1 NRG1 SAA1 TNFRSF1A IL15 CBLL2 AGER TFPI2 MCL1 XIAP NR3C1 PRKN CTAG1A MYLK ACKR2 IGF1 GEM HMOX1 STING1 ARC ITGA1 SOD1 YWHAH CCR10 ELF3 NFE2L2 PDPN ARPC1B NR5A2 SERPINB3 PECAM1 BST1 PTK2B LILRB1 FASLG VEGFA SULT2B1 ADAR MBL2 TGFBR2 SMAD3 CASP12 F11 FGF7 ATP7B VIM GAL PLA2G6 PTPN1 PRKCD CYP1A1 GAST TLR9 NCSTN SH2B3 AP1S3 NPPC TRAF6 STK24 PHB2 CCL18 ITIH2 CACNA1C GHRL AGT

Column: mmc8.xlsx-Interacting_Proteins_Inflamma-Unnamed_2
Genes (19): ALPL HMGB1 NR3C1 PIK3CG CRYAB PTPN1 HDAC1 PPARA NOS3 PRKCD MMP2 RORC ITGAV F3 XDH NR3C2 AHR F2 CYP19A1

Column: mmc9.xlsx-Analysis_of_Target_Proteins-Unnamed_5; mmc9.xlsx-Analysis_of_Target_Proteins-Unnamed_7
Genes (57): HRAS BTN1A1 ALOX5AP HSP90AA1 CRYAB HDAC1 NR3C2 ITGAV HSD3B1 IBSP VTN PPARGC1A F3 AHR PPARA EGFR CAV1 F9 AIP ENPP1 MBD2 NCOR1 TIMP2 FOXP3 PIK3CG SNAI1 TLR2 FGA ITGB8 CRYAA APP PTPN1 PIK3R5 INSR RORC SRC PDE3B HMGB1 GDA TLR4 PRKCD F7 ALPL HSD17B1 F2 COTL1 CYP19A1 FKBP4 NR3C1 SERPIND1 TIMP1 XDH MMP2 COLQ STAT3 HSD11B2 NOS3

Column: mmc10.xlsx-Analysis_of_Target_Proteins-Unnamed_5; mmc10.xlsx-Analysis_of_Target_Proteins-Unnamed_7
Genes (38): ITGAV NR3C1 PIK3R5 HSD3B1 FKBP4 MMP2 STAT3 ALOX5AP F2 TIMP1 BTN1A1 XDH TIMP2 IRS1 SERPIND1 HSD11B2 HSD17B1 PRKCD APP FGA PPARGC1A CRYAA VTN RORC GDA CRYAB ITGB8 PIK3CG HSP90AA1 NR3C2 COLQ PPARA FOXP3 STAT1 COTL1 PDE3B CYP19A1 NCOR1
